Gene lists read by software from the paper's tables and supplementary files (Rummagene). Names were converted to human gene symbols, whatever the organism studied; row order is not kept.

Genes (87): A4GALT ACR ADM2 ALG12 ARFGAP3 ARHGAP8 ARSA ATP5MGL ATXN10 BIK BRD1 CDPF1 CELSR1 CERK CHKB CIMAP1B CPT1B CRELD2 CYB5R3 CYP2D6 CYP2D7 DENND6B EFCAB6 FBLN1 GRAMD4 GTSE1 HDAC10 IL17REL KIAA0930 KLHDC7B LMF2 MAPK11 MAPK12 MAPK8IP2 MCAT MIOX MLC1 MOV10L1 MPPED1 NCAPH2 NFAM1 NUP50 PACSIN2 PANX2 PARVB PARVG PHF21B PIM3 PKDREJ PLXNB2 PNPLA3 PNPLA5 POLDIP3 PPARA PPP6R2 PRR5 PRR5-ARHGAP8 RABL2B RIBC2 RRP7A RTL6 SAMM50 SBF1 SCO2 SCUBE1 SELENOO SERHL2 SHANK3 SHISAL1 SIRAL2 SMC1B SULT4A1 SYCE3 TAFA5 TBC1D22A TCF20 TRABD TRMU TSPO TTC38 TTLL1 TTLL12 TUBGCP6 TYMP UPK3A WNT7B ZBED4
Column: Table_5.xlsx-C2_del_genes_conf_90-22q13_31
Caption: Through the description of the entire cluster of CNV landscapes ( Figure **5**)  Click here for additional data file

Genes (271): ABCD4 ACOT1 ACOT2 ACOT4 ACOT6 ACTN1 ACYP1 ADAM20 ADAM21 ADCK1 ADSS1 AHNAK2 AHSA1 AK7 AKT1 ALDH6A1 ALKBH1 AMN ANGEL1 ANKRD9 AREL1 ARG2 ASB2 ASPG ATG2B ATP5MJ ATP6V1D ATXN3 BAG5 BATF BBOF1 BCL11B BDKRB1 BDKRB2 BEGAIN BRF1 BTBD6 BTBD7 C14orf132 C14orf180 CALM1 CATSPERB CCDC177 CCDC197 CCDC85C CCDC88C CCNK CDC42BPB CDCA4 CEP128 CEP170B CHGA CINP CIPC CKB CLBA1 CLMN COA8 COQ6 COX16 COX8C CPSF2 CRIP1 CRIP2 CYP46A1 DCAF4 DCAF5 DDX24 DEGS2 DGLUCY DICER1 DIO2 DIO3 DLK1 DLST DNAL1 DPF3 DYNC1H1 EFCAB11 EIF2B2 EIF2S1 EIF5 EML1 EML5 ENTPD5 ERG28 ERH ESRRB EVL EXD2 EXOC3L4 FAM161B FAM181A FBLN5 FCF1 FLRT2 FLVCR2 FOS FOXN3 GALC GALNT16 GARIN2 GLRX5 GOLGA5 GON7 GPATCH2L GPR132 GPR65 GPR68 GSC GSKIP GSTZ1 GTF2A1 HEATR4 HHIPL1 HSP90AA1 IFI27 IFI27L1 IFI27L2 IFT43 INF2 IRF2BPL ISCA2 ISM2 ITPK1 JAG2 JDP2 KCNK10 KCNK13 KIF26A KLC1 LGMN LIN52 LRRC74A LTBP2 LYSET MAP3K9 MARK3 MED6 MIDEAS MLH3 MOAP1 MOK MTA1 NDUFB1 NEK9 NGB NOXRED1 NPC2 NRDE2 NRXN3 NUDT14 NUMB OTUB2 PACS2 PALS1 PAPLN PAPOLA PCNX1 PGF PIGH PLD4 PLEK2 PLEKHD1 PLEKHH1 PNMA1 POMT2 PPP1R13B PPP2R5C PPP4R3A PPP4R4 PRIMA1 PROX2 PSEN1 PSMC1 PTGR2 PTPN21 RAD51B RBM25 RCOR1 RD3L RDH11 RDH12 RGS6 RIN3 RIOX1 RPS6KA5 RPS6KL1 RTL1 SAMD15 SEL1L SERPINA1 SERPINA10 SERPINA11 SERPINA12 SERPINA2 SERPINA3 SERPINA4 SERPINA5 SERPINA6 SERPINA9 SETD3 SIPA1L1 SIVA1 SLC10A1 SLC24A4 SLC25A29 SLC25A47 SLC39A9 SLC8A3 SLIRP SMOC1 SNW1 SPATA7 SPTLC2 SRSF5 STON2 SUSD6 SYNDIG1L SYNE3 SYNJ2BP SYNJ2BP-COX16 TC2N TCL1A TCL1B TDP1 TDRD9 TECPR2 TEDC1 TEX22 TGFB3 TMED10 TMED8 TMEM121 TMEM179 TMEM229B TMEM63C TNFAIP2 TRAF3 TRIP11 TRMT61A TSHR TTC7B TTC8 TTC9 TTLL5 TUNAR UBR7 UNC79 VASH1 VIPAS39 VRK1 VRTN VSX2 VTI1B WARS1 WDR20 WDR25 XRCC3 YLPM1 YY1 ZBTB42 ZC2HC1C ZC3H14 ZDHHC22 ZFP36L1 ZFYVE1 ZFYVE21 ZFYVE26 ZNF410 ZNF839
Column: Table_5.xlsx-C2_del_genes_conf_90-14q32_33
Caption: Through the description of the entire cluster of CNV landscapes ( Figure **5**)  Click here for additional data file

Genes (347): ADAM18 ADAM2 ADAM28 ADAM32 ADAM7 ADAM9 ADAMDEC1 ADGRA2 ADHFE1 ADRA1A ADRB3 ALKAL1 ANK1 AP3M2 ARFGEF1 ARMC1 ASAH1 ASH2L ASPH ATP6V0D2 ATP6V1B2 ATP6V1H BAG4 BHLHE22 BIN3 BLK BMP1 BNIP3L BPNT2 BRF2 C8orf34 C8orf44-SGK3 C8orf48 C8orf58 C8orf88 C8orf89 CA1 CA13 CA2 CA3 CA8 CALB1 CCAR2 CCDC25 CDCA2 CEBPD CHCHD7 CHD7 CHMP4C CHMP7 CHRNA2 CHRNA6 CHRNB3 CLU CLVS1 CLXN CNBD1 CNGB3 CNOT7 COPS5 CPA6 CPNE3 CRH CRISPLD1 CSGALNACT1 CSPP1 CTSB CYP7A1 CYP7B1 DCAF4L2 DCTN6 DDHD2 DECR1 DEFB130A DEFB134 DEFB135 DEFB136 DKK4 DLC1 DMTN DNAJC5B DOCK5 DOK2 DPYSL2 DUSP26 DUSP4 E2F5 EBF2 EGR3 EIF4EBP1 ELOC ELP3 ENTPD4 EPHX2 ERLIN2 ESCO2 EXTL3 EYA1 FABP12 FABP4 FABP5 FABP9 FAM110B FAM167A FAM86B1 FAM86B2 FBXO16 FDFT1 FGF17 FGF20 FGFR1 FGL1 FHIP2B FNTA FZD3 GATA4 GDAP1 GFRA2 GGH GINS4 GNRH1 GOLGA7 GOT1L1 GPAT4 GSR GTF2E2 HEY1 HGSNAT HMBOX1 HNF4G HOOK3 HR HTRA4 IDO1 IDO2 IKBKB IL7 IMPA1 INTS10 INTS9 JPH1 KAT6A KCNB2 KCNU1 KCTD9 KIF13B LACTB2 LEPROTL1 LETM2 LGI3 LONRF1 LOXL2 LPL LRRC69 LRRCC1 LSM1 LY96 LYN LYPLA1 LZTS1 MAK16 MBOAT4 MCM4 MCMDC2 MICU3 MMP16 MOS MRPL15 MRPS28 MSC MSR1 MTFR1 MTMR7 MTUS1 MYBL1 NAT1 NAT2 NBN NCOA2 NECAB1 NEFL NEFM NEIL2 NKAIN3 NKX2-6 NKX3-1 NKX6-3 NPBWR1 NPM2 NRG1 NSD3 NSMAF NUDT18 NUGGC OPRK1 OSGIN2 OTUD6B PAG1 PBK PCM1 PCMTD1 PDE7A PDGFRL PDLIM2 PEBP4 PENK PEX2 PHYHIP PI15 PIP4P2 PIWIL2 PKIA PLAG1 PLAT PLEKHA2 PLPBP PLPP5 PMP2 PNMA2 PNOC POFUT3 POLB POLR3D POMK POTEA PPDPFL PPP1R42 PPP2CB PPP2R2A PPP3CC PRDM14 PREX2 PRKDC PSD3 PSKH2 PTK2B PURG PXDNL R3HCC1 RAB11FIP1 RAB2A RALYL RB1CC1 RBIS RBPMS RDH10 REEP4 RGS20 RHOBTB2 RIPK2 RMDN1 RNF122 RNF170 RP1 RPL7 RPS20 RRS1 RUNX1T1 SARAF SBSPON SCARA3 SCARA5 SDCBP SDR16C5 SFRP1 SFTPC SGCZ SGK3 SH2D4A SLC10A5 SLC18A1 SLC20A2 SLC25A37 SLC26A7 SLC35G5 SLC39A14 SLC7A13 SLC7A2 SLCO5A1 SMIM18 SMIM19 SNAI2 SNTG1 SNX16 SORBS3 SOX17 SPIDR ST18 STAR STAU2 STC1 STMN2 STMN4 SULF1 TACC1 TCEA1 TCF24 TCIM TERF1 TEX15 TGS1 THAP1 TM2D2 TMEM64 TMEM68 TMEM70 TNFRSF10A TNFRSF10B TNFRSF10C TNFRSF10D TOX TPD52 TRAM1 TRIM35 TRIM55 TRMT9B TRPA1 TTI2 TTPA TUSC3 UBE2V2 UBE2W UBXN2B UBXN8 UNC5D USP17L2 USP17L7 VCPIP1 VDAC3 VPS37A VXN WRN WWP1 XKR4 XKR9 XPO7 YTHDF3 ZBTB10 ZC2HC1A ZDHHC2 ZFAND1 ZFHX4 ZMAT4 ZNF395 ZNF703 ZNF704 ZNF705D
Column: Table_5.xlsx-C2_del_genes_conf_90-8p21_2
Caption: Through the description of the entire cluster of CNV landscapes ( Figure **5**)  Click here for additional data file

Genes (1027): A4GNT AADAC AADACL2 ABCC5 ABCF3 ABHD10 ABHD14A ABHD14A-ACY1 ABHD14B ABHD5 ABHD6 ABI3BP ABTB1 ACAA1 ACAD11 ACAD9 ACAP2 ACKR2 ACKR4 ACOX2 ACP3 ACTL6A ACTR8 ACTRT3 ACVR2B ACY1 ADAMTS9 ADCY5 ADGRG7 ADIPOQ ADPRH AGTR1 AHSG ALAS1 ALCAM ALDH1L1 ALG1L2 ALG3 ALS2CL AMIGO3 AMOTL2 AMT ANAPC13 ANKRD28 ANKUB1 ANO10 AP2M1 APEH APOD APPL1 ARF4 ARGFX ARHGAP31 ARHGEF26 ARHGEF3 ARIH2 ARL13B ARL14 ARL6 ARL6IP5 ARL8B ARMC8 ARPC4 ARPC4-TTLL3 ARPP21 ASB14 ASTE1 ATG3 ATG7 ATP11B ATP13A3 ATP13A4 ATP13A5 ATP1B3 ATP2B2 ATP2C1 ATP6V1A ATR ATRIP ATXN7 AZI2 B3GALNT1 B3GNT5 B4GALT4 BAP1 BBX BCHE BCL6 BDH1 BFSP2 BHLHE40 BOC BRK1 BRPF1 BSN BTD BTLA C3orf18 C3orf22 C3orf38 C3orf49 C3orf52 C3orf62 C3orf70 C3orf80 CACNA1D CACNA2D2 CACNA2D3 CADM2 CADPS CAMK1 CAMK2N2 CAMKV CAMP CAND2 CAPN7 CASR CAV3 CBLB CCDC12 CCDC13 CCDC14 CCDC174 CCDC191 CCDC39 CCDC50 CCDC51 CCDC54 CCDC66 CCDC71 CCDC80 CCK CCNL1 CCR1 CCR2 CCR3 CCR4 CCR5 CCR8 CCR9 CCRL2 CD200 CD200R1 CD200R1L CD47 CD80 CD86 CD96 CDC25A CDCP1 CDHR4 CDV3 CELSR3 CEP15 CEP19 CEP63 CEP70 CEP97 CFAP100 CFAP20DC CFAP44 CFAP91 CFAP92 CGGBP1 CHCHD4 CHCHD6 CHDH CHL1 CHMP2B CHRD CHST13 CHST2 CIDEC CIMIP7 CIP2A CISH CLASP2 CLCN2 CLDN1 CLDN11 CLDN16 CLDN18 CLDND1 CLEC3B CLRN1 CLSTN2 CMC1 CMSS1 CMTM6 CMTM7 CMTM8 CNBP CNOT10 CNTN3 CNTN4 CNTN6 COL6A5 COL6A6 COL7A1 COL8A1 COLQ COMMD2 COPB2 COPG1 COX17 CP CPA3 CPB1 CPN2 CPNE4 CPNE9 CPOX CRBN CRELD1 CRIPTO CRTAP CRYBG3 CRYGS CSPG5 CSRNP1 CSTA CTDSPL CTNNB1 CX3CR1 CXCR6 CYB561D2 CYP8B1 DAG1 DALRD3 DAZL DBR1 DCAF1 DCBLD2 DCLK3 DCP1A DCUN1D1 DENND6A DGKG DHFR2 DHX30 DHX36 DIPK2A DLEC1 DLG1 DNAH1 DNAH12 DNAJB11 DNAJB8 DNAJC13 DNAJC19 DNASE1L3 DOCK3 DPH3 DPPA2 DPPA4 DRC9 DRD3 DTX3L DUSP7 DVL3 DYNC1LI1 DYNLT2B DZIP1L DZIP3 EAF1 EAF2 EBLN2 ECE2 ECT2 EDEM1 EEFSEC EFCAB12 EFCC1 EFHB EHHADH EIF1B EIF2A EIF2B5 EIF4A2 EIF4E3 EIF4G1 EIF5A2 ELP6 EMC3 ENTPD3 EOGT EOMES EPHA3 EPHA6 EPHB1 EPHB3 EPM2AIP1 ERC2 ERICH6 ESYT3 ETV5 EXOG EXOSC7 FAIM FAM107A FAM131A FAM162A FAM194C FAM3D FAM43A FANCD2 FANCD2OS FBLN2 FBXL2 FBXO40 FBXO45 FBXW12 FETUB FEZF2 FGD5 FGF12 FHIT FILIP1L FLNB FNDC3B FOXL2 FOXL2NB FOXP1 FRG2C FRMD4B FSTL1 FXR1 FYCO1 FYTTD1 GABRR3 GADL1 GALNT15 GAP43 GASK1A GATA2 GBE1 GCSAM GFM1 GHRL GHSR GK5 GLB1 GLT8D1 GLYCTK GMNC GMPPB GMPS GNAI2 GNAT1 GNB4 GNL3 GOLGA4 GOLGB1 GOLIM4 GORASP1 GP5 GP9 GPD1L GPR149 GPR15 GPR156 GPR160 GPR171 GPR27 GPR62 GPR87 GPX1 GRAMD1C GRIP2 GRK7 GRM2 GRM7 GSK3B GTF2E1 GTPBP8 GUCA1C GXYLT2 GYG1 H1-10 H1-8 HACD2 HACL1 HCLS1 HDAC11 HEG1 HEMK1 HES1 HESX1 HGD HHATL HHLA2 HIGD1A HLTF HMCES HPS3 HRG HRH1 HSPBAP1 HTR1F HTR3C HTR3D HTR3E HYAL1 HYAL2 HYAL3 IFRD2 IFT122 IFT57 IFT80 IGF2BP2 IGSF10 IGSF11 IHO1 IL12A IL17RB IL17RC IL17RD IL17RE IL1RAP IL20RB IL5RA ILDR1 IMPDH2 IMPG2 INKA1 IP6K1 IP6K2 IQCB1 IQCF1 IQCF2 IQCF3 IQCF5 IQCF6 IQCJ IQCJ-SCHIP1 IQSEC1 IRAK2 ISY1 ISY1-RAB43 ITGA9 ITGB5 ITIH1 ITIH3 ITIH4 ITPR1 JAGN1 KALRN KAT2B KBTBD12 KBTBD8 KCNAB1 KCNH8 KCNMB2 KCNMB3 KCTD6 KIAA1143 KIF15 KIF9 KLF15 KLHDC8B KLHL18 KLHL24 KLHL40 KLHL6 KNG1 KPNA1 KPNA4 KRABD1 KY LAMB2 LAMP3 LARS2 LEKR1 LHFPL4 LIMD1 LIPH LMCD1 LMLN LMOD3 LNP1 LPP LRCH3 LRIG1 LRRC15 LRRC2 LRRC31 LRRC34 LRRC3B LRRC58 LRRFIP2 LRRIQ4 LRRN1 LRTM1 LSAMP LSG1 LSM3 LSMEM2 LTF LXN LYZL4 LZTFL1 MAGEF1 MAGI1 MANF MAP3K13 MAP4 MAP6D1 MAPKAPK3 MASP1 MB21D2 MBD4 MBNL1 MCCC1 MCF2L2 MCM2 MECOM MED12L MELTF METTL6 MFN1 MFSD1 MGLL MISO1 MITF MIX23 MKRN2 MKRN2OS MLF1 MLH1 MME MOBP MON1A MORC1 MRAS MRPL3 MRPL47 MRPS22 MRPS25 MSL2 MST1 MST1R MTMR14 MUC13 MUC20 MUC4 MUSTN1 MYD88 MYH15 MYL3 MYLK MYNN MYRIP NAA50 NAALADL2 NBEAL2 NCBP2 NCBP2AS2 NCEH1 NCK1 NCKIPSD NDUFAF3 NDUFB4 NDUFB5 NECTIN3 NEK10 NEK11 NEK4 NFKBIZ NGLY1 NICN1 NISCH NIT2 NKIRAS1 NKTR NLGN1 NMD3 NME6 NME9 NMNAT3 NPHP3 NPRL2 NR1D2 NR1I2 NR2C2 NRROS NSUN3 NT5DC2 NUDT16 NUP210 NXPE3 OGG1 OPA1 OR5AC2 OR5H1 OR5H14 OR5H15 OR5H2 OR5H6 OR5K1 OR5K2 OR5K3 OR5K4 OSBPL10 OSBPL11 OSTN OTOL1 OXNAD1 OXSM OXSR1 OXTR P2RY1 P2RY12 P2RY13 P2RY14 P3H2 P4HTM PAK2 PAQR9 PARL PARP14 PARP15 PARP3 PARP9 PBRM1 PCBP4 PCCB PCNP PCOLCE2 PCYT1A PDCD10 PDCD6IP PDE12 PDHB PDIA5 PDZRN3 PEX5L PFKFB4 PFN2 PHC3 PHF7 PHLDB2 PIGX PIGZ PIK3CA PIK3CB PIK3R4 PLA1A PLAAT1 PLCD1 PLCH1 PLCL2 PLCXD2 PLD1 PLOD2 PLS1 PLSCR1 PLSCR2 PLSCR4 PLSCR5 PLXNA1 PLXNB1 PLXND1 POC1A PODXL2 POGLUT1 POLQ POLR2H POMGNT2 POPDC2 POU1F1 PP2D1 PPARG PPM1L PPM1M PPP1R2 PPP2R3A PPP4R2 PRICKLE2 PRKAR2A PRKCD PRKCI PROK2 PROS1 PRR23A PRR23B PRR23C PRR23E PRRT3 PRSS50 PSMD2 PSMD6 PTH1R PTPN23 PTPRG PTX3 PXK PXYLP1 PYDC2 QRICH1 QTRT2 RAB43 RAB5A RAB6B RAB7A RABL3 RAD18 RAD54L2 RAF1 RAP2B RARB RARRES1 RASA2 RASSF1 RBM15B RBM5 RBM6 RBMS3 RBP1 RBP2 RBSN RETNLB RFC4 RFT1 RFTN1 RHO RHOA RIOX2 RMP64 RNF123 RNF13 RNF168 RNF7 ROBO1 ROBO2 ROPN1 ROPN1B RPL14 RPL15 RPL22L1 RPL24 RPL29 RPL32 RPL35A RPL39L RPN1 RPP14 RPSA RPUSD3 RRP9 RSRC1 RTP1 RTP2 RTP3 RTP4 RUBCN RUVBL1 RYBP RYK SACM1L SAMD7 SATB1 SCAP SCHIP1 SCN10A SCN11A SCN5A SEC13 SEC22A SEC22C SEC61A1 SEC62 SELENOK SELENOT SEMA3B SEMA3F SEMA3G SEMA5B SENP2 SENP5 SENP7 SERP1 SERPINI1 SERPINI2 SETD2 SETD5 SETMAR SFMBT1 SGO1 SH3BP5 SHISA5 SHOX2 SHQ1 SI SIAH2 SIDT1 SKIL SLC12A8 SLC15A2 SLC22A13 SLC22A14 SLC25A20 SLC25A26 SLC25A36 SLC25A38 SLC26A6 SLC2A2 SLC33A1 SLC35A5 SLC35G2 SLC38A3 SLC41A3 SLC49A4 SLC4A7 SLC51A SLC6A1 SLC6A11 SLC6A20 SLC6A6 SLC7A14 SLC9A9 SLC9C1 SLCO2A1 SLITRK3 SLMAP SMARCC1 SMC4 SMCO1 SNRK SNTN SNX4 SOX14 SOX2 SPATA12 SPATA16 SPCS1 SPICE1 SPINK8 SPSB4 SPTSSB SRGAP3 SRPRB SS18L2 SSR3 SST SSUH2 ST3GAL6 ST6GAL1 STAB1 STAC STAG1 STIMATE STIMATE-MUSTN1 STT3B STX19 STXBP5L SUCLG2 SUCNR1 SUMF1 SUSD5 SYN2 SYNPR TADA3 TAFA1 TAFA4 TAGLN3 TAMM41 TASOR TATDN2 TBC1D23 TBC1D5 TBCCD1 TBL1XR1 TCAIM TCTA TEX264 TEX55 TF TFDP2 TFG TFRC TGFBR2 TGM4 THOC7 THPO THRB THUMPD3 TIGIT TIMMDC1 TIMP4 TIPARP TKT TLR9 TM4SF1 TM4SF18 TM4SF19 TM4SF4 TMA7 TMCC1 TMEM108 TMEM115 TMEM158 TMEM207 TMEM212 TMEM39A TMEM40 TMEM41A TMEM42 TMEM43 TMEM44 TMEM45A TMEM89 TMF1 TMIE TMPPE TMPRSS7 TNFSF10 TNIK TNK2 TNNC1 TOMM70 TOP2B TOPAZ1 TOPBP1 TP63 TPRA1 TPRG1 TRA2B TRAIP TRAK1 TRANK1 TRAT1 TREX1 TRH TRIM42 TRIM59 TRIM71 TRMT10C TRNT1 TRPC1 TSC22D2 TSEN2 TTC14 TTC21A TTLL3 TUSC2 TWF2 TXNRD3 U2SURP UBA3 UBA5 UBA7 UBE2E1 UBE2E2 UBP1 UBXN7 UCN2 ULK4 UMPS UPK1B UQCC5 UQCRC1 UROC1 USF3 USP13 USP19 USP4 UTS2B VEPH1 VGLL3 VGLL4 VHL VILL VIPR1 VPS8 VWA5B2 WDR48 WDR49 WDR53 WDR5B WDR6 WDR82 WNT5A WNT7A WWTR1 XCR1 XIRP1 XPC XRN1 XXYLT1 XYLB YEATS2 ZBBX ZBED2 ZBTB11 ZBTB20 ZBTB38 ZBTB47 ZCWPW2 ZDHHC19 ZDHHC23 ZDHHC3 ZIC1 ZIC4 ZKSCAN7 ZMAT3 ZMYND10 ZNF148 ZNF197 ZNF35 ZNF385D ZNF445 ZNF501 ZNF502 ZNF589 ZNF619 ZNF620 ZNF621 ZNF639 ZNF654 ZNF660 ZNF662 ZNF717 ZNF80 ZNF852 ZNF860 ZPLD1 ZXDC
Column: Table_5.xlsx-C2_del_genes_conf_90-3q11_2
Caption: Through the description of the entire cluster of CNV landscapes ( Figure **5**)  Click here for additional data file

Genes (102): ACAP3 ACOT7 ACTRT2 AGRN AJAP1 ANKRD65 ARHGEF16 ATAD3A ATAD3B ATAD3C AURKAIP1 B3GALT6 C1QTNF12 C1orf159 C1orf174 CALML6 CAMTA1 CCDC27 CCNL2 CDK11A CDK11B CEP104 CFAP74 CHD5 CPTP DFFB DNAJC11 DVL1 ESPN FAAP20 FNDC10 GABRD GNB1 GPR153 HES2 HES3 HES4 HES5 ICMT INTS11 ISG15 KCNAB2 KLHL17 KLHL21 LRRC47 MEGF6 MIB2 MMEL1 MMP23B MORN1 MRPL20 MXRA8 NADK NOC2L NOL9 NPHP4 OR4F16 OR4F29 OR4F5 PANK4 PER3 PERM1 PEX10 PHF13 PLCH2 PLEKHG5 PLEKHN1 PRDM16 PRKCZ PRXL2B PUSL1 RER1 RNF207 RNF223 RPL22 SAMD11 SCNN1D SDF4 SKI SLC35E2B SMIM1 SSU72 TAS1R1 TAS1R3 THAP3 TMEM240 TMEM278 TMEM52 TNFRSF14 TNFRSF18 TNFRSF25 TNFRSF4 TP73 TPRG1L TTC34 TTLL10 UBE2J2 UTS2 VAMP3 VWA1 WRAP73 ZBTB48
Column: Table_5.xlsx-C3_del_genes_conf_90-1p36_31
Caption: Through the description of the entire cluster of CNV landscapes ( Figure **5**)  Click here for additional data file

Genes (56): ACKR3 AGXT ANKMY1 ANO7 AQP12A AQP12B ASB1 ATG4B BOK CAPN10 COL6A3 COPS8 COPS9 D2HGDH DRC11 DTYMK DUSP28 ERFE ESPNL FARP2 GAL3ST2 GPC1 GPR35 HDAC4 HDLBP HES6 IFT54 ILKAP ING5 KIF1A KLHL30 LRRFIP1 MAB21L4 MLPH MTERF4 NDUFA10 NEU4 OR6B2 OR6B3 OTOS PASK PDCD1 PER2 PPP1R7 PRLH RAB17 RAMP1 RBM44 RNPEPL1 RTP5 SCLY SNED1 STK25 THAP4 TWIST2 UBE2F
Column: Table_5.xlsx-C3_del_genes_conf_90-2q37_3
Caption: Through the description of the entire cluster of CNV landscapes ( Figure **5**)  Click here for additional data file

Genes (15): ABR BHLHA9 DOC2B GEMIN4 GLOD4 LIAT1 MRM3 NXN RFLNB RPH3AL SCGB1C2 TIMM22 TLCD3A TRARG1 VPS53
Column: Table_5.xlsx-C3_del_genes_conf_90-17p13_3
Caption: Through the description of the entire cluster of CNV landscapes ( Figure **5**)  Click here for additional data file

Genes (42): AACS ADGRD1 ANHX ANKLE2 BRI3BP CHFR DDX51 DHX37 EP400 FBRSL1 FZD10 GALNT9 GLT1D1 GOLGA3 LRCOL1 MMP17 NCOR2 NOC4L P2RX2 PGAM5 PIWIL1 POLE PUS1 PXMP2 RAN RIMBP2 SCARB1 SFSWAP SLC15A4 STX2 TMEM132B TMEM132C TMEM132D UBC ULK1 ZNF10 ZNF140 ZNF26 ZNF268 ZNF605 ZNF84 ZNF891
Column: Table_5.xlsx-C3_del_genes_conf_90-12q24_32
Caption: Through the description of the entire cluster of CNV landscapes ( Figure **5**)  Click here for additional data file

Genes (11): CACTIN DOHH FZR1 GIPC3 HMG20B MFSD12 NFIC PIP5K1C SMIM24 TBXA2R TEKTIP1
Column: Table_5.xlsx-C3_del_genes_conf_90-19p13_3
Caption: Through the description of the entire cluster of CNV landscapes ( Figure **5**)  Click here for additional data file

Genes (167): ABCG2 ABRAXAS1 ADH1A ADH1B ADH1C ADH4 ADH5 ADH6 ADH7 AFF1 AFM AFP AIMP1 ALB ANTXR2 ANXA3 AREG ARHGAP24 ARHGEF38 ART3 ATOH1 BANK1 BDH2 BMP2K BMP3 BMPR1B BTC C4orf17 C4orf36 CCDC158 CCNG2 CCNI CCSER1 CDKL2 CDS1 CENPE CFAP299 CISD2 CNOT6L COPS4 COQ2 CXCL1 CXCL10 CXCL11 CXCL13 CXCL2 CXCL3 CXCL5 CXCL6 CXCL8 CXCL9 CXXC4 CYP2U1 DAPP1 DDIT4L DKK2 DMP1 DNAJB14 DSPP EIF4E EMCN ENOPH1 EPGN EREG ETNPPL FAM13A FAM47E FAM47E-STBD1 FGF5 FRAS1 G3BP2 GIMD1 GK2 GPAT3 GPRIN3 GRID2 GSTCD H2AZ1 HADH HELQ HERC3 HERC5 HERC6 HNRNPD HNRNPDL HPGDS HPSE HSD17B11 HSD17B13 IBSP INTS12 KLHL8 LAMTOR3 LEF1 LIN54 MANBA MAPK10 MEPE METAP1 MMRN1 MRPL1 MRPS18C MTHFD2L MTTP NAA11 NAAA NAP1L5 NFKB1 NKX6-1 NPNT NUDT9 NUP54 ODAPH OSTC PAPSS1 PAQR3 PARM1 PDHA2 PDLIM5 PF4 PF4V1 PIGY PKD2 PLAC8 PPA2 PPBP PPEF2 PPM1K PPP3CA PRDM8 PRKG2 PTPN13 RAP1GDS1 RASGEF1B RASSF6 RCHY1 RPL34 SCARB2 SCD5 SDAD1 SEC31A SGMS2 SHROOM3 SLC10A6 SLC39A8 SLC9B1 SLC9B2 SMARCAD1 SNCA SOWAHB SPARCL1 SPP1 STBD1 STPG2 TACR3 TBCK TET2 THAP6 THAP9 TIGD2 TMEM150C TRMT10A TSPAN5 UBE2D3 UNC5C USO1 WDFY3
Column: Table_5.xlsx-C3_del_genes_conf_90-4q22_1
Caption: Through the description of the entire cluster of CNV landscapes ( Figure **5**)  Click here for additional data file

Genes (74): ABHD2 ACAN ADAMTS17 AEN ALDH1A3 ANPEP AP3S2 ARPIN ARPIN-AP3S2 ARRDC4 ASB7 BLM CERS3 CHD2 CHSY1 CIB1 CRTC3 DET1 FAM174B FANCI FES FURIN GDPGP1 HAPLN3 HDDC3 IDH2 IGF1R IQGAP1 ISG20 KIF7 LINS1 LRRC28 LRRK1 LYSMD4 MAN2A2 MCTP2 MEF2A MESP1 MESP2 MFGE8 MRPL46 MRPS11 NGRN NR2F2 OR4F15 OR4F6 PCSK6 PEX11A PGPEP1L PLIN1 POLG PRC1 RCCD1 RGMA RHCG RLBP1 SELENOS SEMA4B SLCO3A1 SNRPA1 SPATS1 ST8SIA2 SV2B SYNM TARS3 TICRR TM2D3 TTC23 TTLL13 UNC45A VPS33B WDR93 ZNF710 ZNF774
Column: Table_5.xlsx-C3_del_genes_conf_90-15q26_3
Caption: Through the description of the entire cluster of CNV landscapes ( Figure **5**)  Click here for additional data file

Genes (7): AKR7A2 AKR7A3 AKR7L EMC1 MRTO4 SLC66A1 UBR4
Column: Table_5.xlsx-C3_del_genes_conf_90-1p36_13
Caption: Through the description of the entire cluster of CNV landscapes ( Figure **5**)  Click here for additional data file

Genes (5): ELAC1 MAPK4 ME2 MRO SMAD4
Column: Table_5.xlsx-C3_del_genes_conf_90-18q21_2
Caption: Through the description of the entire cluster of CNV landscapes ( Figure **5**)  Click here for additional data file

Genes (136): ABLIM1 ABRAXAS2 ACADSB ACSL5 ADAM12 ADAM8 ADGRA1 ADRB1 AFAP1L2 ARMS2 ATE1 ATRNL1 BAG3 BCCIP BNIP3 BTBD16 BUB3 C10orf120 C10orf143 C10orf88 C10orf90 CACUL1 CALY CASP7 CCDC172 CCDC186 CFAP46 CHST15 CLRN3 CPXM2 CTBP2 CUZD1 CYP2E1 DCLRE1A DENND10 DHX32 DMBT1 DOCK1 DPYSL4 DUX4 EBF3 ECHS1 EDRF1 EEF1AKMT2 EIF3A EMX2 ENO4 FAM204A FAM24A FAM24B FAM53B FANK1 FGFR2 FHIP2A FOXI2 FRG2B FUOM GFRA1 GLRX3 GPAM GPR26 GRK5 HABP2 HMX2 HMX3 HSPA12A HTRA1 IKZF5 INPP5A INPP5F INSYN2A JAKMIP3 KCNK18 KNDC1 LHPP LRRC27 MCMBP MGMT MKI67 MMP21 MTG1 NANOS1 NHLRC2 NKX1-2 NKX6-2 NPS NRAP NSMCE4A OAT PAOX PDZD8 PLEKHA1 PLEKHS1 PLPP4 PNLIP PNLIPRP1 PNLIPRP2 PNLIPRP3 PPP2R2D PRAP1 PRDX3 PRLHR PSTK PTPRE PWWP2B RAB11FIP2 RGS10 RPL21 SCART1 SEC23IP SFXN4 SHTN1 SLC18A2 SPMIP5 SPRN STK32C SYCE1 TACC2 TCERG1L TCF7L2 TDRD1 TECTB TEX36 TIAL1 TRUB1 TUBGCP2 UROS UTF1 VAX1 VENTX VTI1A VWA2 WDR11 ZDHHC6 ZNF511 ZRANB1
Column: Table_5.xlsx-C3_del_genes_conf_90-10q25_2
Caption: Through the description of the entire cluster of CNV landscapes ( Figure **5**)  Click here for additional data file

Genes (20): ANKRD11 CDK10 CHMP1A CPNE7 DBNDD1 DEF8 DPEP1 DRC4 FANCA MC1R PRDM7 RPL13 SPATA2L SPATA33 SPG7 SPIRE2 TCF25 TUBB3 VPS9D1 ZNF276
Column: Table_5.xlsx-C3_del_genes_conf_90-16q24_3
Caption: Through the description of the entire cluster of CNV landscapes ( Figure **5**)  Click here for additional data file

Genes (6): EHBP1 MDH1 OTX1 UGP2 VPS54 WDPCP
Column: Table_5.xlsx-C3_del_genes_conf_90-2p15
Caption: Through the description of the entire cluster of CNV landscapes ( Figure **5**)  Click here for additional data file

Genes (6): DOK7 HGFAC HTT LRPAP1 MSANTD1 RGS12
Column: Table_5.xlsx-C3_del_genes_conf_90-4p16_3
Caption: Through the description of the entire cluster of CNV landscapes ( Figure **5**)  Click here for additional data file

Genes (233): ACTC1 AFG2B ANKRD63 AP4E1 APBA2 AQR ARHGAP11A ARHGAP11B ARPP19 ATOSA ATP10A ATP8B4 AVEN B2M BAHD1 BCL2L10 BLOC1S6 BMF BUB1B BUB1B-PAK6 C15orf62 CAPN3 CATSPER2 CCDC32 CCDC9B CCNDBP1 CDAN1 CDIN1 CEP152 CHAC1 CHP1 CHRFAM7A CHRM5 CHRNA7 CHST14 CKMT1A CKMT1B COPS2 COXFA4L3 CTDSPL2 CTXN2 CYFIP1 CYP19A1 DISP2 DLL4 DMXL2 DNAJC17 DPH6 DTWD1 DUOX1 DUOX2 DUOXA1 DUOXA2 DUT EHD4 EID1 EIF2AK4 EIF3J ELL3 EMC4 EMC7 ENTREP2 EPB42 EXD1 FAM227B FAN1 FBN1 FGF7 FMN1 FRMD5 FSIP1 GABPB1 GABRA5 GABRB3 GABRG3 GALK2 GANC GATM GCHFR GJD2 GLDN GNB5 GOLGA6L1 GOLGA6L2 GOLGA6L22 GOLGA6L6 GOLGA6L7 GOLGA8A GOLGA8B GOLGA8F GOLGA8G GOLGA8H GOLGA8J GOLGA8K GOLGA8M GOLGA8N GOLGA8O GOLGA8R GOLGA8S GOLGA8T GOLM2 GPR176 GREM1 HAUS2 HDC HERC2 HYPK INAFM2 INO80 ITPKA IVD JMJD7 JMJD7-PLA2G4B KATNBL1 KLF13 KNL1 KNSTRN LCMT2 LEO1 LPCAT4 LRRC57 LTK LYSMD2 MAGEL2 MAP1A MAPDA MAPK6 MAPKBP1 MEIS2 MFAP1 MGA MKRN3 MTMR10 MYEF2 MYO5A MYO5C NDN NDUFAF1 NIPA1 NIPA2 NOP10 NPAP1 NSMCE3 NUSAP1 NUTM1 OCA2 OIP5 ONECUT1 OR4M2 OR4N4 OTUD7A PAK6 PATL2 PDIA3 PGBD4 PHGR1 PLA2G4B PLA2G4D PLA2G4E PLA2G4F PLCB2 POTEB POTEB2 POTEB3 PPIP5K1 PPP1R14D RAD51 RASGRP1 RHOV RMDN3 RPAP1 RPUSD2 RTF1 RYR3 SCG3 SCG5 SECISBP2L SEMA6D SERF2 SERINC4 SHC4 SHF SLC12A1 SLC12A6 SLC24A5 SLC27A2 SLC28A2 SLC30A4 SNAP23 SNRPN SNURF SORD SPG11 SPINT1 SPPL2A SPRED1 SPTBN5 SQOR SRP14 STARD9 STRC TERB2 TGM5 TGM7 THBS1 TIPE3 TJP1 TMCO5A TMEM62 TMEM87A TMOD2 TMOD3 TP53BP1 TRIM69 TRPM1 TRPM7 TSLIG3B TTBK2 TUBGCP4 TUBGCP5 TYRO3 UBE3A UBR1 USP50 USP8 VPS18 VPS39 WDR72 WDR76 ZFYVE19 ZNF106 ZNF770 ZSCAN29
Column: Table_5.xlsx-C3_del_genes_conf_90-15q21_1
Caption: Through the description of the entire cluster of CNV landscapes ( Figure **5**)  Click here for additional data file

Genes (14): ATP8B1 BOD1L2 C18orf54 CCDC68 DYNAP FECH NARS1 NEDD4L ONECUT2 RAB27B ST8SIA3 TCF4 TXNL1 WDR7
Column: Table_5.xlsx-C3_del_genes_conf_90-18q21_2_1
Caption: Through the description of the entire cluster of CNV landscapes ( Figure **5**)  Click here for additional data file

Genes (196): ADGRB3 AFG1L AK9 AKIRIN2 AMD1 ANKRD6 ARMC2 ASCC3 ASF1A ATG5 B3GAT2 BACH2 BCKDHB BEND3 C6orf163 CALHM4 CALHM5 CALHM6 CASP8AP2 CCN6 CCNC CD109 CD164 CD24 CDC40 CDC50A CDK19 CEP162 CEP57L1 CEP85L CFAP206 CGA CGAS CNR1 COL10A1 COL12A1 COL19A1 COL9A1 COQ3 COX7A2 CYB5R4 DCBLD1 DDO DDX43 DOP1A DPPA5 DSE EEF1A1 ELOVL4 EPHA7 EYS FAM135A FAM162B FAM184A FAM229B FAXC FBXL4 FHL5 FIG4 FILIP1 FOXO3 FRK FUT9 FYN GABRR1 GABRR2 GJA10 GJB7 GOPC GPR6 GPR63 GPRC6A GRIK2 GTF3C6 HACE1 HDAC2 HMGN3 HS3ST5 HTR1B HTR1E IBTK IMPG1 IRAK1BP1 KCNQ5 KHDC1 KHDC1L KHDC3L KHDRBS2 KLHL32 KPNA5 LAMA4 LCA5 LGSN LIN28B LMBRD1 LYRM2 MAN1A1 MANEA MAP3K7 MARCKS MCHR2 MCM9 MDN1 ME1 MEI4 METTL24 MICAL1 MMS22L MRAP2 MTO1 MTRES1 MYO6 NDUFAF4 NR2E1 NT5DC1 NT5E NUS1 OGFRL1 OOEP ORC3 OSTM1 PDSS2 PGM3 PHF3 PHIP PLN PM20D2 PNISR PNRC1 POPDC1 POPDC3 POU3F2 PPIL6 PRDM1 PRDM13 PREP PRIM2 PRSS35 PTP4A1 QRSL1 RARS2 REV3L RFPL4B RFX6 RIMS1 RIPPLY2 RNGTT ROS1 RPF2 RRAGD RSPH4A RTN4IP1 RWDD1 RWDD2A SCML4 SDHAF4 SEC63 SENP6 SESN1 SH3BGRL2 SIM1 SLC16A10 SLC17A5 SLC22A16 SLC35A1 SLC35F1 SLC60A2 SMAP1 SMIM8 SMPD2 SNAP91 SNX14 SNX3 SOBP SPACA1 SRSF12 SYNCRIP TBX18 TENT5A TPBG TRAF3IP2 TRAPPC3L TSPYL1 TSPYL4 TSTD3P TTK TUBE1 UBE2J1 UBE3D UFL1 USP45 VGLL2 WASF1 ZBTB24 ZNF292 ZUP1
Column: Table_5.xlsx-C3_del_genes_conf_90-6q14_3
Caption: Through the description of the entire cluster of CNV landscapes ( Figure **5**)  Click here for additional data file

Genes (240): ACP4 ADM5 AKT1S1 ALDH16A1 AP2A1 AP2S1 ARHGAP35 ASPDH ATF5 BAX BBC3 BCAT2 BCL2L12 BICRA BSPH1 C19orf73 C19orf81 C19orf84 C5AR1 C5AR2 CA11 CABP5 CALM3 CARD8 CCDC61 CCDC8 CCDC9 CD33 CD37 CEACAM18 CGB1 CGB2 CGB3 CGB5 CGB7 CGB8 CLDND2 CLEC11A CPT1C CRX CTU1 CYTH2 DACT3 DBP DHDH DHX34 DKKL1 EHD2 ELSPBP1 EMC10 EMP3 ERVV-1 ERVV-2 ETFB FCGRT FGF21 FKRP FLT3LG FPR1 FPR2 FPR3 FTL FUT1 FUT2 FUZ GARIN5A GFY GNG8 GPR32 GRIN2D GRWD1 GYS1 HAS1 HIF3A HRC HSD17B14 IGFL1 IGFL2 IGFL3 IGFL4 IGLON5 IL4I1 INAFM1 IRF2BP1 IRF3 IZUMO1 IZUMO2 JOSD2 KASH5 KCNA7 KCNC3 KCNJ14 KDELR1 KLK1 KLK10 KLK11 KLK12 KLK13 KLK14 KLK15 KLK2 KLK3 KLK4 KLK5 KLK6 KLK7 KLK8 KLK9 KPTN LHB LIG1 LIM2 LIN7B LMTK3 LRRC4B MAMSTR MED25 MEIS3 MYBPC2 MYH14 MYPOP NANOS2 NAPA NAPSA NKG7 NOP53 NOSIP NOVA2 NPAS1 NR1H2 NTF4 NTN5 NUCB1 NUP62 ODAD1 PGLYRP1 PIH1D1 PLA2G4C PLEKHA4 PNKP PNMA8A PNMA8B POLD1 PPFIA3 PPP1R15A PPP2R1A PPP5C PRKD2 PRMT1 PRR12 PRRG2 PTGIR PTH2 PTOV1 RASIP1 RCN3 RPL13A RPL18 RPS11 RRAS RUVBL2 SACK1E SAE1 SCAF1 SELENOW SHANK1 SIGLEC10 SIGLEC11 SIGLEC12 SIGLEC14 SIGLEC16 SIGLEC5 SIGLEC6 SIGLEC7 SIGLEC8 SIGLEC9 SIGLECL1 SLC17A7 SLC1A5 SLC6A16 SLC8A2 SNRNP70 SPACA4 SPACA6 SPHK2 SPIB STRN4 SULT2A1 SULT2B1 SYNGR4 SYT3 TBC1D17 TEAD2 TMEM143 TMEM160 TPRX1 TRPM4 TSKS TULP2 VRK3 VSIG10L ZC3H4 ZNF114 ZNF160 ZNF175 ZNF28 ZNF320 ZNF347 ZNF350 ZNF415 ZNF432 ZNF468 ZNF473 ZNF480 ZNF528 ZNF534 ZNF541 ZNF577 ZNF578 ZNF600 ZNF610 ZNF611 ZNF613 ZNF614 ZNF615 ZNF616 ZNF649 ZNF665 ZNF677 ZNF701 ZNF766 ZNF808 ZNF816 ZNF816-ZNF321P ZNF83 ZNF836 ZNF841 ZNF880 ZNF888 ZSWIM9
Column: Table_5.xlsx-C3_del_genes_conf_90-19q13_32
Caption: Through the description of the entire cluster of CNV landscapes ( Figure **5**)  Click here for additional data file

Genes (111): ACAP3 ACOT7 ACTRT2 AGRN AJAP1 ANKRD65 ARHGEF16 ATAD3A ATAD3B ATAD3C AURKAIP1 B3GALT6 C1QTNF12 C1orf159 C1orf174 CA6 CALML6 CAMTA1 CCDC27 CCNL2 CDK11A CDK11B CEP104 CFAP74 CHD5 CPTP DFFB DNAJC11 DVL1 ENO1 ERRFI1 ESPN FAAP20 FNDC10 GABRD GNB1 GPR153 HES2 HES3 HES4 HES5 ICMT INTS11 ISG15 KCNAB2 KLHL17 KLHL21 LRRC47 MEGF6 MIB2 MMEL1 MMP23B MORN1 MRPL20 MXRA8 NADK NOC2L NOL9 NPHP4 OR4F16 OR4F29 OR4F5 PANK4 PARK7 PER3 PERM1 PEX10 PHF13 PLCH2 PLEKHG5 PLEKHN1 PRDM16 PRKCZ PRXL2B PUSL1 RER1 RERE RNF207 RNF223 RPL22 SAMD11 SCNN1D SDF4 SKI SLC2A5 SLC2A7 SLC35E2B SLC45A1 SMIM1 SSU72 TAS1R1 TAS1R3 THAP3 TMEM240 TMEM278 TMEM52 TNFRSF14 TNFRSF18 TNFRSF25 TNFRSF4 TNFRSF9 TP73 TPRG1L TTC34 TTLL10 UBE2J2 UTS2 VAMP3 VWA1 WRAP73 ZBTB48
Column: Table_5.xlsx-C4_del_genes_conf_90-1p36_31
Caption: Through the description of the entire cluster of CNV landscapes ( Figure **5**)  Click here for additional data file

Genes (28): ALG5 CCDC169 CCDC169-SOHLH2 CCNA1 COG6 CSNK1A1L DCLK1 EXOSC8 FREM2 KL LHFPL6 MAB21L1 NBEA NHLRC3 PDS5B POSTN PROSER1 RFC3 RFXAP SERTM1 SMAD9 SOHLH2 SPART STARD13 STOML3 SUPT20H TRPC4 UFM1
Column: Table_5.xlsx-C4_del_genes_conf_90-13q13_3
Caption: Through the description of the entire cluster of CNV landscapes ( Figure **5**)  Click here for additional data file

Genes (209): ABCG4 ACAD8 ACRV1 ADAMTS15 ADAMTS8 ALG9 ANKK1 APLP2 APOA1 APOA4 APOA5 APOC3 ARCN1 ARHGAP32 ARHGEF12 ATP5MG B3GAT1 BACE1 BARX2 BCL9L BCO2 BLID BSX BUD13 C11orf52 C11orf71 C1QTNF5 C2CD2L CADM1 CBL CCDC15 CD3D CD3E CD3G CDON CENATAC CEP164 CFAP68 CHEK1 CLDN25 CLMP CRTAM CRYAB CXCR5 DCPS DDX25 DDX6 DIXDC1 DLAT DPAGT1 DRC12 DRD2 DSCAML1 EI24 ESAM ETS1 FDXACB1 FEZ1 FLI1 FOXR1 FOXRED1 FXYD2 FXYD6 FXYD6-FXYD2 FYRD1 GLB1L2 GLB1L3 GRAMD1B GRIK4 H2AX HEPACAM HEPN1 HINFP HMBS HSPA8 HSPB2 HTR3A HTR3B HYLS1 HYOU1 IFT46 IGSF9B IL10RA IL18 JAM3 JAML JHY KCNJ1 KCNJ5 KIRREL3 KMT2A MCAM MPZL2 MPZL3 MSANTD2 NCAM1 NCAPD3 NECTIN1 NFRKB NHERF4 NKAPD1 NLRX1 NNMT NRGN NTM NXPE1 NXPE2 NXPE4 OAF OPCML OR10G4 OR10G7 OR10G8 OR10G9 OR10S1 OR4D5 OR6M1 OR6T1 OR6X1 OR8A1 OR8B12 OR8B2 OR8B3 OR8B4 OR8B8 OR8D1 OR8D2 OR8D4 OR8G1 OR8G5 PAFAH1B2 PANX3 PATE1 PATE2 PATE3 PATE4 PCSK7 PHLDB1 PIH1D2 PKNOX2 PLET1 POU2F3 PRDM10 PTS PUS3 RBM7 REXO2 RNF214 RNF26 ROBO3 ROBO4 RPS25 RPUSD4 SC5D SCN2B SCN3B SCN4B SDHD SIAE SIDT2 SIK3 SIRAL1 SLC37A2 SLC37A4 SMIM35 SNX19 SORL1 SPA17 SPATA19 SRPRA ST14 ST3GAL4 STT3A TAGLN TBCEL TECTA TEX12 THY1 THYN1 TIMM8B TIRAP TLCD5 TMEM218 TMEM225 TMEM25 TMEM45B TMPRSS13 TMPRSS4 TMPRSS5 TP53AIP1 TRAPPC4 TREH TRIM29 TTC12 TTC36 UBASH3B UBE4A UPK2 USP2 USP28 VPS11 VPS26B VSIG2 VWA5A ZBTB16 ZBTB44 ZNF202 ZPR1 ZW10
Column: Table_5.xlsx-C4_del_genes_conf_90-11q24_2
Caption: Through the description of the entire cluster of CNV landscapes ( Figure **5**)  Click here for additional data file

Paper: PMC9339643 (part 3 of 4)
